Paper: PMC13592704
Gene lists read by software from the paper's tables and supplementary files (Rummagene). Names were converted to human gene symbols, whatever the organism studied; row order is not kept.

Column: pone.0354604.s004.xlsx-Table_S3_The_DEGs_co-expressed-Table_S3_The_DEGs_co-expressed_with_CREM_HBP1_ZNF595_ZNF273_and_ZNF684
Genes (5): ZNF273, ZNF684, HBP1, CREM, ZNF595

Column: pone.0354604.s004.xlsx-Table_S3_The_DEGs_co-expressed-Unnamed_1
Genes (1220): ERLEC1, GTPBP10, CEP57, MAP3K7, MATR3, FZD6, LACC1, SEPTIN10, MAP3K20, CWC15, BRIX1, ERCC3, VEPH1, HSDL2, MMP12, PSMD12, ATF6B, WDR43, STX17, RAD54B, FIBIN, METTL15, KIF18A, EZH2, NT5E, EAF2, CYP1B1, LTV1, ESCO2, GPX1, RPF1, COQ10A, SP100, PSMC1, EIF3A, GPR180, EHD3, THUMPD2, ELF2, CYB5R4, PPIP5K2, NKAP, DTL, METTL14, PEX3, ZNF7, TPMT, TTC14, IGFBP6, VRK2, RTTN, DEK, NACA, CASP4, ETFDH, PKN2, EXTL2, GDAP2, PIK3C3, HSD17B12, WDR3, ME1, GTF2F2, NVL, RECQL, FUOM, PBDC1, CEBPD, HAUS3, ZMYND11, GALT, PAFAH1B3, UPF3B, CABYR, TATDN1, CNOT2, USP45, CCPG1, R3HCC1L, HDIP1, DNAJC18, FOXN2, BMS1, FIBP, ZNF383, OMA1, HTATSF1, ACTR1B, SRPK2, PUS7L, NUFIP2, ARFGAP3, PJA2, GSTK1, PIGK, LGALS1, HLA-C, TRMT6, PPIG, NUB1, ETF1, CALCOCO2, TMEM87B, TBL1XR1, ZNF92, ASAH2B, CRTAP, CAND1, HSP90B1, AKR1C1, CCDC138, CLK1, TDG, RTF1, SYNCRIP, GFM2, NUP155, IK, TMSB4X, CEP43, STYK1, RMND1, SREK1, SGO1, TBC1D31, BIVM, IARS2, PPWD1, USP15, DDX59, IFT74, ATP6V1A, LGALS3, AIDA, LPAR6, SRD5A3, RARS1, MXD3, INTS7, ZW10, GATD3, MSANTD4, SHLD2, IL13RA1, CALU, PPIL4, GTPBP4, RSL1D1, NPM1, COQ4, TBC1D23, MCPH1, DDX50, DPP7, UBXN2A, ARMC8, EIF4G2, ACSL3, VPS26A, SELENOW, EIF4E, NUP88, ZNF200, CCDC85B, HELLS, CCZ1, DEPDC7, ZFP82, RNF19A, MRPS31, TMEM87A, INTU, RAP1GDS1, ZBTB6, TAX1BP1, CXCL6, MMP3, AKAP10, ZNF211, CCDC152, SAT1, HLA-F, XRCC4, SNRPA1, ARL13B, CCT2, SHQ1, SNW1, OLFML3, RBM7, STK17B, ANLN, GMPS, ACTR6, SAR1B, WDR75, FAM111A, GARS1, VPS28, C2CD5, IWS1, DDX5, PAK1IP1, RNF146, TIPARP, LAMTOR2, USPL1, ESM1, TRMT13, TOP2A, GSTZ1, PRNP, CFAP97, ALAS1, SEC62, HAT1, GPAT3, CENPC, GPX8, WDR70, BLZF1, PTPN12, NME7, DHX15, SNCG, RIOK2, BCAP29, DCTN4, RPL7, ZNF277, DEMA1, WDR36, IFI44, SLC27A5, CLDN11, HNRNPR, KPNA4, DEPDC1, PIR, STK3, PPAT, NOC3L, RESF1, RO60, ITGB1, PSMA4, ATP6V1C1, TRAPPC6B, MRPS9, THAP12, MIA2, HSD17B4, CDCA2, CH25H, WDR48, PLIN2, GGNBP2, KRR1, ATP6V1D, PPT2, NUFIP1, CAPZA1, PARP2, RWDD2A, ZC3H8, SDCBP, MTRR, TRIP4, HDAC2, PLEKHA1, KIF2A, GSAP, FBXO3, MBNL1, IFIT5, DNAJC1, MACROD1, CNOT10, PIERCE1, CPNE8, ANKRD49, ZNF326, ZBED5, IDI1, CTNNA1, PRSS23, LZIC, SCG5, TMX3, RRP15, IFITM2, NMD3, MKLN1, PNPLA8, PLEKHA3, RAD17, CLCC1, NCK1, LRP12, IFITM1, CKB, TTK, BEX3, CCT6A, CCDC59, SCFD1, NUCB2, ZNF565, NGLY1, NCOA7, EIF2AK2, SMC4, UBE2V2, RRM1, ATF5, THNSL1, CLINT1, ADAM10, TUBB6, BCL2A1, ZNF559, MPHOSPH10, OSTM1, SESTD1, FRA10AC1, AHNAK, RND3, EIF2B3, MED6, TEX10, PLRG1, CHORDC1, NDUFS7, ZC3H15, MDM4, SBDS, BACC1, CCDC74B, SPDL1, MTDH, RIOX2, MTIF2, ARHGAP18, EIF2A, ECD, EBP, IL1A, ACADM, FEM1C, PLS1, PPP2R3C, RLIM, SLF1, SYF2, TWNK, RDM1, HCFC1R1, LIN9, PDCD6IP, KIAA1586, MELK, SLC20A1, PLEKHJ1, DHRS3, AZI2, PIH1D2, MGME1, SMDT1, PRKACB, FAF1, SERINC1, VPS45, CSF2, FBXL5, WDR89, DARS1, NQO1, CDK5RAP2, CHKB, CD2AP, FANCL, CSDE1, HBS1L, ATF2, ZIK1, AP3M1, S100A3, RAB18, ANGPTL4, NAMPT, UTP14A, ADORA2A, NEDD4L, NDC1, CNTLN, FBXO42, MPI, ZC3H14, CLGN, ENPP2, PSMC2, UBA6, PAICS, SLC19A2, SPICE1, GPATCH1, S100A6, TRMT11, ZNF57, BMI1, STAT1, PDGFRA, KPNA5, COPS4, LARP1B, IPO7, RBBP8, DNAJC7, SNAPC3, ZNF670, ACTA2, KYAT3, KPNA1, ACAA2, CRIP1, NOP58, KRT19, LDAH, EREG, PSMD14, CXCL12, TMEM68, RBM45, PRPF18, NEIL3, RRN3, STX16, PSRC1, EIF3H, UIMC1, DDX18, HSP90AA1, DDX1, THAP5, COPB2, SF3B1, TRAPPC13, PIMREG, LYAR, IFT38, RIOK3, PNISR, HAUS6, PRPF39, CCDC34, CYP2R1, AP5M1, THAP6, NDUFB10, CNPY3, PTGS1, RDH5, ADIRF, UBE2K, LYSMD3, FIP1L1, TRMT5, GAS1, TWF1, HSPH1, ZNF581, MT1E, MPHOSPH6, TCP1, SPATA20, RBBP5, INTS8, QRSL1, PLA2G4A, MRPS35, H2AJ, SMARCA5, ALDH3A2, RAB1A, RFC4, FASTKD1, NAA35, LUC7L3, ZNF17, GK, RBM41, MND1, LIF, XRN2, ZNF644, DENND10, UBXN4, PNN, NAPG, C16orf95, GIN1, PARP8, DYNC1I2, ZCCHC7, C1R, ALKBH8, PTPN11, MBNL2, DDT, ZNF468, CDC6, BST2, BCAS2, FTH1, SKA3, POPDC3, SERPING1, TMTC3, CREG1, FAM204A, SAMD9, FBXO5, CASP8AP2, ZNF655, ZNF766, CCDC14, THUMPD1, EPM2AIP1, STAMBP, RMI1, MAK16, PSMB8, PHPT1, FBXO38, DNAJA1, TGS1, MT1M, KITLG, FBXO45, COG6, XRCC5, NUDT9, DNPH1, GCAT, PPP4R2, ATAD1, IL6ST, ZNF680, PNPT1, CGRRF1, NSUN6, COG5, BZW1, YAE1, SUZ12, KCMF1, DNTTIP2, E2F6, HNRNPH1, S100A4, SREK1IP1, MTMR6, SNX9, TYW3, MDP1, TXNDC9, CYB5R5, CRNKL1, STX10, SPACA9, ZNHIT6, TZMP1, EIF2S2, CCNL1, ATG4C, TMSB10, NAP1L1, GLMN, IL32, AFG1L, ETHE1, IPO11, ETAA1, CD248, THEMIS2, WDR4, CALD1, CCDC82, TMOD3, CEBPZ, PHAX, ZNF143, ARL6IP4, POLI, RBM5, LARP6, FRS2, CHMP5, SLC6A15, DHX40, NEK3, METTL26, LSG1, PSMC6, SELENBP1, CASP1, GGPS1, NCBP3, GLS, RNF6, RDX, KYNU, SSB, SDAD1, ANAPC4, ZUP1, GPATCH11, GLRX5, TGDS, C7orf25, FABP3, IFI6, JPT1, MTERF1, MIS18BP1, LOC102724023, MIER1, THOC6, LIN7C, DIS3, KIN, TYW1, SASS6, AP2B1, FNTA, BRCC3, APOM, DNAJB14, ABRAXAS2, RCHY1, ZNF451, MNAT1, NCEH1, ERGIC2, SEC63, DDX47, AK6, RARS2, HTRA1, VPS41, HAUS4, PCOLCE, TAF7, ING3, MORC3, ISG15, IQCB1, CYB5D2, PDCD10, NUP58, LEO1, SERPINI1, TCEAL9, ZNF571, DDX3X, HLA-DRA, TIGAR, GNL3, HSPA4, C2orf68, LRIF1, DDAH2, TIA1, MRPL43, TRAPPC1, FRG1, LIMA1, HPS1, DKK1, ZNF649, PIBF1, CPSF3, PUS3, DOK5, DHRS1, ANAPC15, CEP19, HIBCH, LLPH, ARHGAP29, ADGRL4, ATP6V1G2, CPSF2, CKAP2, NAP1L5, UACA, USP8, NCKAP1, ASB3, NFYB, ZWILCH, ABHD14B, NMI, GTF2B, WBP1, SLC38A2, PLOD2, SRSF11, IFI16, CAB39L, ZC2HC1A, FARSB, DDX21, H2AC14, APOOL, NUF2, PAMR1, ZSCAN16, AFP, EPGN, DDX10, CNPY4, ARL2, RBPJ, KRCC1, RBM48, GPBP1, C12orf60, CCNT1, UFSP2, RAB3GAP1, TAF1A, CRBN, RNGTT, ZNF639, ZNF24, MANEA, USP18, RMP24, NDUFB1, NIFK, SEPTIN7, DCUN1D1, TMEM154, CEP55, ZFR, CEP57L1, EXOSC9, CLIC2, TTC21B, FRMD6, KMT2E, THOC1, DCAF13, SLC7A11, PHTF2, FMN2, CLK4, TPX2, DIRAS3, DNAJC3, ADPRM, EPRS1, OBI1, TAGLN, INTS13, SH2D4A, SUV39H2, LDHB, FST, NAE1, TBC1D19, IRF9, FLOT1, ATF6, USP33, RPAP2, DCPH1, ARL6, SH3KBP1, ATP6V0E2, DCAF17, HMGCR, FAHD2B, ZNF485, XPR1, SP3, TOR1AIP1, PTCD3, TTC27, SRPK1, SLU7, ZBTB1, HSPA9, MAP7D3, NUSAP1, NRDC, TLCD5, RPF2, C21orf91, ZNF84, TNFAIP6, TIPIN, ZMYM1, EIF5, SYNGR1, EVI2A, SUPT16H, GTF2H1, ALG5, EFCAB7, SPART, UBC, IFIT1, IREB2, ADAM9, TRIM38, TXNRD1, IMPA1, CFAP410, FOLR3, ZBED8L, HSP90AB1, PGM3, UTP6, OSGIN2, HLA-DMA, PRPF40A, NOL10, PITX2, TBK1, GPALPP1, SLC39A6, AGGF1, SLC4A1AP, EDNRB, DBF4, GORAB, ZNF322, SLC16A7, CUL5, HACL1, TRAK2, NSA2, BCCIP, RSRC2, RSL24D1, TRMT10B, GPATCH4, TFAM, IFRD1, QTRT2, SERPINB2, MARCHF7, MAPK6, SCD, GFPT2, ADM, RMP64, MINDY3, BUB1B, C2orf42, WDR12, RTL8A, SETD5, RCAN2, IVNS1ABP, SSR1, MMP1, KIFAP3, SHOC2, ANXA1, OASL, USP14, GNPDA2, MMAB, YME1L1, EIF3E, FGF5, KPNA3, CDC20, PRIMPOL, ZRANB2, STX1A, DDIAS, FAM111B, CAST, TMEM107, ABHD14A, RAD51AP1, FXR1, DNM1L, CAVIN1, H1-10, RAB8B, GCLM, ELL2, DSN1, TOPORS, OTUD6B, EIF3M, DKC1, SNX4, RINT1, OAS1, TTF1, EIF2S1, RNF2, STAM2, MALT1, TMEM209, ATG5, KATNA1, LUC7L2, GBP3, SF3A3, DTWD1, GCC2, ZSCAN26, RNF13, TSLIG3A, MTPAP, ZNF512, RGS20, CCDC181, REST, MCM7, DHX36, NUCLEOLIN, WBP4, WDR54, IKZF5, C8orf48, FGF7, ZMPSTE24, NOL11, UBA2, GOLGA5, SRP54, EAPP, SACM1L, HDGFL3, IL1RAP, MRGPRF, PLAC9, DPY19L4, NEDD4, ODR4, COPB1, DNAJC21, RSRC1, FAM91A1, PWP1, DIPK1A, ERCC5, AIMP1, IL1B, ABCE1, ITGB3BP, RP2, SGO2, METAP2, PSMD6, ZFAND1, TMEM168, ITGBL1, ERP44, CDC73, CALM3, MTIF3, USO1, UFL1, RAD18, SPATS2, USP38, MLF1, MTREX, SLC16A6, MXD4, VRK1, STXBP3, RAB3GAP2, RBM34, PLAA, ORC3, MBD4, PLAAT4, IARS1, RPAP3, COPS2, ATP5MC1, IFI27, SUCLA2, CDC5L, P4HA1, MOSPD1, GTF2A1, RIOK1, SMAD5, H4C8, UAP1, NREP, PSIP1, PRKAA1, DNAJC28, IPO5, PF4V1, CUL2, NSMAF, ACTR2, ELP2, MCM6, SPESP1, SRP72, GSTO2, PSMD1, CAPZA2, NUDCD1, CHUK, CXCL8, TM9SF3, SLC30A9, UBA5, VPS16, CALR, PRPF38B, G2E3, EIF3J, ZNF148, GFM1, RPGR, SEC31A, ORC2, HAS2, HAUS1, RABGGTB, TERF1, DNAJC10, STT3B, NT5C3A, NUP107, UGGT2, ZNF146, HSPD1, KIF23, TLR3, TRMT10C, CDCA3, WDR76, BTBD10, MIA3, TNIP3, PTPN2, PTGR1, LMAN1, B9D1, NUP133, BIRC5, PXMP4, CCNT2, CENPQ, COG2, CRABP2, ARHGAP5, TMEM182, PALS2, TUBA1A, DUSP6, TTF2, AQR, MFAP1, CCT8, GTF3C3, DERPC, TTC17, CANX, GNL2, IGF2BP3, IL13RA2, IFNGR1, DDX52, MED7, LRRC8D, FAHD2A, TMF1, AAGAB, MOSPD2, LYRM2, PUS7, FAP, USP47, NDUFS1, CASP3, C11orf24, XPO7, PET100, PSMB9, LRPPRC, RNF20, DPM3, TDP2, PUM3, UTP23, TXLNG, NSRP1, SCAMP1, SLC66A3, IFITM3, THUMPD3, CCL5, TRIT1, TOP1, CTNNAL1, FBXO30, DNAJC2, AP3B1, VTA1, ZNF354A, WDCP, ATP6V1E1, THAP1, TXNRD2, EXO1, COIL, CFAP36, SLC36A4, EED, BBS4, NDC80, RND2, RNMT, TARS1, FASTKD2, OGFOD1, CDKN2C, ATP2C1, TAF1B, UTP11, UBR7, KLHL20, ZNF567, C1GALT1, PRMT3, CTSK, IFIT2, SELENOH, EBAG9, GFPT1, CDC40, CCK, CCDC122, CDK2AP2, CKAP2L, GLRB, ATP9B, PRIM1, ETFA, DPP4, IRAK4, UBXN8, CCDC25, XPO4, PGM2, ZNG1F, ASPH, CENPU, GSKIP, EMC2, CWF19L2, HSPA8, SPP1, PSMG4, METTL18, HSPE1-MOB4, SNX17, ORC4, ACSL4, THY1, GZF1, JKAMP, VKORC1, PCYT2, C22orf39, TBC1D1, TNPO1, TFRC, CCDC47, JMJD1C, MTF2, SNX2, BIRC3, TVP23B, APPL1, DCTN6, API5, TMEM161B, TTI1, CCNG1, NLN, NAV3, SSNA1, CLIP1, CWC22, HMGN5, ARL14EP, MRPL1, PMPCB, ISG20, COXFA4L3, CAVIN3, DZIP3, RAD21, ZNG1B, GPR108, NAA15, MIF4GD, MTRF1, TFPI, CDC42SE2, PDCD1LG2

Column: pone.0354604.s005.xlsx-Table_S4-Unnamed_1
Genes (203): CYP2R1, RNF19A, PLEKHA1, MRGPRF, JPT1, ZFR, BIRC3, CCNL1, CAB39L, PARP2, THAP6, VPS45, MBNL2, CLGN, GTF2H1, MPHOSPH6, ZNF581, UBE2K, STAM2, AZI2, REST, RIOK1, MTF2, CKAP2L, GTPBP10, IFI16, RND3, IPO5, KPNA5, AIMP1, DNAJC28, CCDC59, PTPN11, RBPJ, CALR, DCTN6, THUMPD1, DPY19L4, CDC6, SLC38A2, PUS7L, SRP72, ANLN, ZCCHC7, LEO1, HCFC1R1, CLK1, PEX3, GALT, CSDE1, ABCE1, RAB3GAP2, RIOK2, SYNCRIP, LRPPRC, ARL13B, TRAPPC1, TMSB4X, MLF1, ATP5MC1, ZNF57, NCOA7, PLOD2, DDX59, CRTAP, CNOT10, HAS2, DDX18, TNPO1, UTP23, BEX3, LIF, ZMYND11, VEPH1, PSMD6, TARS1, UBXN4, LSG1, CDK5RAP2, B9D1, LRP12, PSMC2, ZNF670, RPAP3, NUP133, SPART, EHD3, THUMPD2, COPB2, RND2, NEK3, CALM3, NEDD4L, TBC1D23, YME1L1, KRR1, C11orf24, FARSB, GGPS1, OSGIN2, TBL1XR1, DNAJC2, SRPK1, CDC5L, CAST, TGDS, COIL, KIF23, KIFAP3, BACC1, SAT1, PIGK, MGME1, CDC42SE2, FBXO3, AP2B1, CTNNAL1, YAE1, SP3, KYNU, GPBP1, TIPARP, LDAH, ZSCAN26, STXBP3, MPHOSPH10, OLFML3, MAP7D3, EREG, ATP2C1, THOC6, RNGTT, PUM3, GCC2, CD2AP, MMAB, ARL2, PARP8, WDR54, CCDC34, TM9SF3, ASPH, ETFA, EIF3M, EIF5, ARHGAP18, NDC80, KITLG, SEC31A, ANXA1, DDX10, CTNNA1, SUCLA2, RAD54B, DKK1, TUBA1A, H2AC14, WBP4, TMEM107, PAICS, CFAP97, LGALS1, H4C8, LGALS3, ZNF24, RAD18, MOSPD1, IGFBP6, ARL14EP, MRPL1, PSMD1, EIF4E, TXNDC9, PPAT, ATP9B, IFRD1, IL32, CXCL6, NT5E, CEP57, PSMC6, EIF3H, CEP57L1, ZNF143, RIOK3, TIGAR, STX10, NUF2, CEP55, MATR3, THOC1, RABGGTB, ZNF354A, LTV1, MMP3, DHX36, SESTD1, GLRB, NOP58, PDCD1LG2, JKAMP, UBC, SUV39H2
